Source: Rummagene, which extracts columns of genes from supplementary tables. Genes are given as human symbols even where the study used another organism, and not in the table's order.

Genes (10): IL6, SLC1A3, SLC1A2, EPHA8, VIM, SLC2A1, ALDH1L1, EPHB3, GFAP, AQP4
Column: v1.xml-Table_1-Unnamed_0

Paper: PMC6546087
